Paper: PMC10135746
Gene lists read by software from the paper's tables and supplementary files (Rummagene). Names were converted to human gene symbols, whatever the organism studied; row order is not kept.

Column: biomedicines-11-01076.nxml--Gene
Caption: with the term “glycolysis/metabolic pathways” were selected for downstream experiments. We investigated five enzymes (**Table 1**)  Summary of the acetylation sites for enzymes related to the glycolysis pathway, TCA cycle, and acetyl-CoA metabolism from MCF10A, MCF7 and MDA-MB-231 sEVs. These acetylated enzymes were identified at least in two replicate samples for each cell lineALDOAGAPDHPGK1PGAM1ENO1ENO2ENO3PKM
Genes (8): ALDOA, ENO1, ENO2, ENO3, GAPDH, PGAM1, PGK1, PKM
